Gene lists read by software from the paper's tables and supplementary files (Rummagene). Names were converted to human gene symbols, whatever the organism studied; row order is not kept.

Genes (5): CYP2D6 VKORC1 CYP2C19 UGT1A1 CYP2C9
Column: 11033_2023_Article_8748.nxml--Gene
Caption: platforms were used when only a few variants or genes were analyzed. The PyroMark Q2**4**  Overview of publications evaluating genetic tests based on second and third generation sequencing that include the according pharmacogenes of interestCYP2C9CYP2C19CYP2D6UGT1A1VKORC1

Paper: PMC10635985
